Gene lists read by software from the paper's tables and supplementary files (Rummagene). Names were converted to human gene symbols, whatever the organism studied; row order is not kept.

Genes (18): EGFR, TLR4, APP, PRKCQ, PRKCH, PRKDC, FGFR1, MDM4, PRKCD, KDR, PRKCB, IDH1, HSP90AA1, IGF1R, GSK3B, SRC, EZH2, MDM2
Column: fphar-16-1525210.nxml-TABLE_1-Protein

Paper: PMC11893592
